Paper: PMC11919715
Gene lists read by software from the paper's tables and supplementary files (Rummagene). Names were converted to human gene symbols, whatever the organism studied; row order is not kept.

Column: 41380_2024_Article_2752.nxml-Table_2-Gene_Name
Genes (70): NPSR1, ACBD3, RBP2, MRGBP, CRYL1, VASN, ABHD16B, MEPCE, TOM1L1, TARBP1, ZNF362, OGFR, PDE7B, CRIP2, PILRB, RUNX1, TUBB2B, PCSK6, SPATA22, SLC38A3, SEC23IP, HDAC4, CAT, ADCY3, WRNIP1, WAC, NFE2L3, BPTF, LRP5, EDNRB, TAF4, GRIN2D, PRRG4, LZTS2, IRGQ, ZNF32, STARD3, MAP3K7, PDZD2, GAK, PLK2, NT5E, RIPPLY2, RPL23, SHANK2, FZD10, FHIP2A, ARHGAP23, DMWD, SLC30A10, COQ5, TUBGCP6, LPAR1, TEDC1, COX18, MOGAT3, NOVA1, TTI2, MTIF3, RPTOR, TAF13, ATF6, R3HDML, RASA3, PRR22, MAN1A2, FBXO21, GOLGA3, SLC9A3, PKP1

Column: 41380_2024_Article_2752.nxml-Table_3-Gene_Name
Genes (5): DOCK8, CRIP2, LZTS2, NT5E, COQ5

Column: 41380_2024_2752_MOESM2_ESM.docx-0-Gene_Name
Genes (81): MMP15, IRF2, DOCK8, VAX1, FZD10, DTX3, TMEM14A, PDE4DIP, SNX31, MTCH1, CCDC112, SCAND1, COQ5, STARD3, TMEM216, TAF13, RASGRP3, SEC23IP, MAP4, ATCAY, SNX29, RPTOR, OGFR, GPANK1, ZNF311, MAFB, PKP1, NR3C1, MYL2, FASN, GPRC5C, KCNK17, CRYL1, SDHAF4, KDM2A, ADAMTS8, DHRS12, CNNM4, MAL2, SELENOO, SLC36A4, STXBP2, ATXN7L1, ALDH9A1, SRBD1, TMEM196, RPL23, TMEM140, TUBB2B, CUTA, PLIN2, NT5E, GALNT18, PCYOX1, HOXA7, LIPG, ABHD5, ADRM1, CCND3, FGFR1, CYTH2, NOVA1, SLC25A3, PCDHGA4, SNX24, ESR1, POC1B, TOM1L1, ADCY8, PEX10, PPM1H, BRSK2, KLF5, GAS7, RBCK1, CCNP, TARBP1, HADHB, RHCG, UTP20, CCND2

Column: 41380_2024_2752_MOESM3_ESM.docx-0-Gene_Name
Genes (28): ZNF32, BPTF, GAK, MFSD2A, COBL, LZTS2, SLC30A10, CRTAC1, VAC14, PLA2R1, BBS9, ARL10, NPSR1, CRIP2, RBP2, TEDC1, PRRG4, COX18, PRKACA, PDE7B, TTI2, NT5E, POPDC3, MAP3K7, MEPCE, COQ5, TUBGCP6, MTIF3

Column: 41380_2024_2752_MOESM4_ESM.docx-0-Unnamed_2
Genes (452): TNXB, AMIGO1, MON2, CRIP2, KPNA2, GJA4, MOCS2, PODN, SMARCA4, CASP7, ARHGEF18, TERT, RNASET2, FAM120B, ABCF1, KIF26B, MYBL1, SLC43A2, TUBB, CREBRF, QRICH1, HIC1, TRIM25, WFDC2, RBIS, DDA1, NAAA, ANKRD45, ZBTB22, RPL37, HELZ2, KAT6B, LRRFIP1, NR2F2, SLC24A3, FLNB, TMEM11, AJAP1, CPNE5, NOP58, EGFLAM, CXADR, GPC6, DHRS7B, STOX2, OR5B21, ATRIP, GLB1L3, ACBD3, ASB18, LRRC8D, MTX2, SLAMF8, AGBL4, ZXDC, TRIM47, ZNF248, GTF2IRD2B, NUP54, DDOST, FAAP100, ARHGEF16, EIF2B2, AHDC1, SCRT2, SLC17A9, PRRC2A, H1-6, SNAI1, MLLT6, CPEB2, CYP1B1, ZNF598, PRKN, PCSK6, THSD1, ZNF496, ATP5MG, TMEM131, BBS9, FREM3, STARD5, PRR5, CNOT3, CHFR, ZNF544, CLDN6, PA2G4, TOR3A, TLK1, RITA1, PRDX5, OSCP1, PTEN, ERCC6, PDSS2, ACACA, VASH1, EBF3, ZSCAN20, UNK, PHLDA2, IRGQ, ATXN7L1, PASK, TAF1A, VAX1, CDK4, CAT, PGAP6, TRIM23, ATP11A, JUP, MIS18A, ORC2, SCNN1A, NRIP1, LHX9, PLGRKT, DPF3, DDX47, ATP1A1, CHTF8, MAPKBP1, CPQ, COL13A1, NDUFA3, PMP22, COG1, FBXO21, TSHZ2, RNF207, TBC1D20, STEAP4, RPL8, EEF1E1, FSAF1, HECTD2, GSK3B, PLEC, MRPS16, SYNJ1, CACNA1H, CITED2, SOX11, ATF3, UNC5D, CNST, TTC4, VPS13C, ZNF488, EPHA4, CCN1, BCL11A, SBF2, RBMS1, TTYH2, RNF44, KCTD3, DPH6, STAM, TRPC4AP, RGL2, GAREM1, WIPF3, KCNA1, EEF2, PHETA2, RBPMS, LSM14B, SCAP, CFAP20, ATP10A, MKLN1, HEXA, RBM33, FOXI2, ASPHD2, TRIM39, VWA1, BRK1, GLO1, STX11, F5, RGS19, DXO, MLF2, EDC3, ELP3, SLC35E3, GFER, UNC5C, PIK3AP1, MSRA, ATF1, PLK2, ZNF639, HSPA1B, ICOSLG, EXT1, SELENOV, TMEM97, PRKAG2, WRNIP1, KCNMA1, SRPK2, LIN52, PHLDB1, PBXIP1, PCNA, NANP, MGST2, HCK, SAFB2, SMOC1, WDR81, UPF1, NFE2L3, ZNF425, NECAB1, HCFC1R1, SLC16A12, TMPRSS2, PRKCB, LHFPL2, TAOK1, FNIP1, RNFT2, USP15, SPTBN4, SLC7A5, CACHD1, RGS7, TONSL, R3HDML, BCL11B, MIB2, PCMTD1, TRH, PEX26, ZNF623, ATF6, NQO2, SETDB2, RSBN1, RUMY4, MPC1, ZNF317, BRINP2, COXFA4L3, AMH, RIPPLY2, FAU, BLCAP, SRI, ITPR1, DYNLT5, TMEM223, TCFL5, CDC27, ESR1, ARF1, DSTN, ZNF225, SLITRK5, RIC8A, TCAF1, RPS27L, GPR160, KCNS3, CFAP68, VENTX, EBF2, SELENOK, TBC1D16, HSPA9, XRRA1, PRDM16, EGFL8, TEDC1, KANSL3, SPG7, SKI, MTERF1, RASA3, TTC27, OLA1, ZNF256, PARP1, NCS1, EGR2, LMNB2, SFRP2, ALDH18A1, IFNLR1, ABRAXAS2, LRFN3, KIF22, SRSF7, GABRA2, WAC, DKK3, LRRC20, AMOTL2, SPAG4, SKOR1, CERT1, TXNRD1, CX3CL1, RNF121, IMP3, IL17RD, GPD1L, PAX6, CCNDBP1, PIGQ, CACNA1C, TREX1, CBX3, MICA, TOX2, CNRIP1, CBFA2T3, AS3MT, KCNIP2, XPO5, WAPL, TRAPPC9, C11orf71, ANKRD13A, PDIK1L, STX18, ZNF575, CYP11A1, HS3ST1, THAP11, VWA8, PCGF1, KIF23, STRBP, NAPB, CHST8, KCNH3, A2M, KDELR1, EPM2AIP1, ZFYVE28, ZSCAN29, CEP152, FHIP2A, MAP9, CANT1, ASPM, LPIN2, ZSWIM3, METTL2B, TAPBPL, SLC25A35, WDR27, TBCD, NPSR1, DPPA5, CHMP4B, GSS, CPLANE1, YWHAG, CCDC85A, PCCA, LCORL, HOXA10, FAM171B, TFAP4, MTUS1, CMIP, POLE2, ST6GALNAC2, ATP1B2, ZNF239, RAB5B, SPATA2L, SLC25A33, PDCD2L, NCAPG2, NT5E, EDNRB, ELOVL1, DSCAML1, CAMSAP3, ARID3A, FCAR, ELMOD1, INA, C19orf25, SNX21, MRPL38, FBXO32, TNFAIP3, P2RY2, FUS, NDUFV1, VWDE, CD63, C1QTNF1, PILRB, RPS6KL1, SLU7, STAT5B, PELP1, ONECUT1, EWSR1, LZTS2, PRKCD, SEMA3C, LRP5, LYNX1, GNL1, BCLAF1, PLEKHA2, SYNE1, RCCD1, TXN2, CORO2B, TCIRG1, KLHL23, WDR1, NAA16, KDM3A, SSTR2, PATJ, TOM1L1, FRMD4B, TAPBP, TACR2, CCNE1, PPP4R3A, LRRK1, RBM20, RGMB, VTI1B, TMTC4, GAB1, COX14, SHF, H4C1, DOCK8, ZNF540, CAMK2D, TCF7, RCBTB2, RABGEF1, SBF1, PSMB2

Column: 41380_2024_2752_MOESM5_ESM.docx-0-Gene_Name
Genes (10): PRIMA1, EPB41L3, PRSS23, FRMD4A, MIPOL1, DIXDC1, C11orf87, GAS7, PHF12, RFTN2
